Paper: PMC10214393
Gene lists read by software from the paper's tables and supplementary files (Rummagene). Names were converted to human gene symbols, whatever the organism studied; row order is not kept.

Column: mmc5.xlsx-Human_Primers_qRT-PCR-Oligonucleotides
Caption: List of Human primers used for qRT-PCR are in **Table S7**  Table S7. List of Human Primers (qRT-PCR) is integrated in the Excel file, related to Figure 6
Genes (16): CCNA2, CCNB1, CCND2, CDKN1A, CDKN1B, CDKN1C, GAPDH, LATS1, MOB1B, MYL2, MYL7, MYOM2, MYOM3, RB1, RBL1, RBL2
